Paper: PMC5860189
Gene lists read by software from the paper's tables and supplementary files (Rummagene). Names were converted to human gene symbols, whatever the organism studied; row order is not kept.

Column: DB160874SupplementaryData.xlsx-Table_S1-Unnamed_6
Caption: Supplementary Tables
Genes (54): ADCY5, ANK1, AP3S2, ARL15, BCL11A, C2CD4A, CDC123, CDKAL1, CENPW, CRHR2, DGKB, ETV1, FAF1, FAM241B, FTO, GIPR, GLIS3, GRB14, HMG20A, HMGA2, HNF1A, HNF1B, HNF4A, IGF2BP2, IL20RA, IRS1, JAZF1, KCNJ11, KCNK16, KCNQ1, KLHL42, LPP, LYPLAL1, MC4R, MPHOSPH9, PCBD2, PLEKHA1, PPARG, PRC1, PROX1, PTEN, RNF6, SLC30A8, SPRY2, TCF7L2, TLE1, TLE4, TMEM154, TMEM18, TP53INP1, UBE2E2, VEGFA, WFS1, ZMIZ1

Column: DB160874SupplementaryData.xlsx-Table_S2-Unnamed_4
Caption: Supplementary Tables
Genes (29): ANK1, ARAP1, C2CD4A, CDC123, CENPW, EML2, FAF1, HHEX, HMG20A, HNF1A, HNF1B, HNF4A, IGF2BP2, JAZF1, KCNJ11, KCNK16, KCNQ1, KLHL42, MPHOSPH9, PCBD2, PLEKHA1, PROX1, RNF6, ST6GAL1, TMEM18, TP53INP1, VPS33B, WFS1, ZMIZ1

Column: DB160874SupplementaryData.xlsx-Table_S2-Unnamed_7
Caption: Supplementary Tables
Genes (49): ABCB9, ABCC8, ACADS, ANK1, ARAP1, ARL6IP4, ARMS2, C2CD4A, CAMK1D, CDK2AP1, CENPW, CHD3, DMPK, DMWD, GDAP1L1, GIPR, HHEX, HNF1B, IGF2BP2, JAZF1, JPH2, KCNJ11, KCNK16, KCNK17, KCNQ1, KIF6, KLHL42, LINGO1, MPHOSPH9, MRPS35, MTRFR, NCR3LG1, NKX6-3, PCBD2, PDE2A, PITPNM2, PLEKHA1, PROX1, RNF6, SCAPER, ST6GAL1, STARD10, TP53INP1, TSPAN3, UNC119B, UNC45A, VHL, WFS1, ZMIZ1

Column: DB160874SupplementaryData.xlsx-Table_S3-Unnamed_4
Caption: Supplementary Tables
Genes (98): ABCB9, ABCC8, ACADS, ADGRD1, ARAP1, BRINP1, C1orf185, C1orf52, C6, CABP1, CATSPER3, CCL1, CCND2, CEP128, CERS6, CHCHD6, CLEC2B, CLIP1, COX10, CTNNA2, DHTKD1, DMPK, DMWD, DPY19L4, E2F3, EML2, FARP1, FBLN2, FCHSD2, FHIT, FOXA3, GHITM, GINS4, GLP1R, GPAT4, HHEX, HNF1B, HTRA1, IGF2BP2, INTS8, IRF2BP1, KCNK16, KCNK17, KCNK5, KCNQ1, KCNT2, KIF11, KIF6, LDLRAD4, LINGO1, LINGO2, LYPLAL1, LYZL1, MARCHF5, MRPS35, NANOS2, NCR3LG1, NDUFAF6, NOVA2, NPVF, NUDT5, OLFM4, PCBD2, PDE2A, PDZD2, PEAK1, PITPNM2, PITX1, PLEKHA1, PLEKHF2, POP5, PPP2R2C, PRC1, PROM1, PSTPIP1, QPCTL, REP15, RILPL1, RNF6, RRAGD, RSPH6A, SCAPER, SPPL3, SPRY2, SRSF9, STARD10, SYMPK, TENM4, TMEM18, TMEM266, TSPAN3, TTLL7, UNC119B, VIRMA, VPS8, WFS1, ZMIZ1, ZNF213

Column: DB160874SupplementaryData.xlsx-Table_S3-Unnamed_7
Caption: Supplementary Tables
Genes (34): ABCC8, ACADS, ANK1, ARAP1, ARL6IP4, ARMS2, CAMK1D, CDK2AP1, DMPK, DMWD, GIPR, HNF1B, IGF2BP2, JAZF1, JPH2, KCNK16, KCNK17, KCNQ1, KIF6, LINGO1, MRPS35, NCR3LG1, NKX6-3, PDE2A, PITPNM2, SCAPER, ST6GAL1, TP53INP1, TSPAN3, UNC119B, UNC45A, VHL, WFS1, ZMIZ1

Column: DB160874SupplementaryData.xlsx-Table_S6-Unnamed_3
Caption: Supplementary Tables
Genes (54): ANK1, ARAP1, BRINP1, CABP1, CDC123, CERS6, CTNNA2, DHTKD1, DMPK, DMWD, E2F3, EML2, FCHSD2, FOXA3, GHITM, GLP1R, GPAT4, HMG20A, HNF1A, HNF1B, HNF4A, HTRA1, IGF2BP2, KCNJ11, KCNK16, KCNK17, KCNK5, KCNQ1, KCNT2, KIF6, LINGO1, LYPLAL1, MPHOSPH9, NCR3LG1, NOVA2, NPVF, PCBD2, PDE2A, PLEKHA1, PLEKHF2, PRC1, PROM1, PSTPIP1, RILPL1, RRAGD, SCAPER, ST6GAL1, SYMPK, TP53INP1, VPS33B, VPS8, WFS1, ZMIZ1, ZNF213

Column: DB160874SupplementaryData.xlsx-Table_S6-Unnamed_24
Caption: Supplementary Tables
Genes (26): ANK1, ARAP1, ARMS2, CAMK1D, CDK2AP1, DMPK, GIPR, HNF1B, IGF2BP2, JPH2, KCNK16, KCNK17, KCNQ1, KIF6, LINGO1, NCR3LG1, PDE2A, PITPNM2, SCAPER, ST6GAL1, TP53INP1, TSPAN3, UNC119B, UNC45A, WFS1, ZMIZ1
